Paper: PMC6375750
Source: Rummagene, which extracts columns of genes from supplementary tables. Genes are given as human symbols even where the study used another organism, and not in the table's order.

Column: nihms-1511415.nxml--Gene_Name
Caption: the manufacturer’s protocol. All Primers and probes used in this study are listed in **Table1**  Primers and probes used for qRT-PCRIL-17ACXCL1CXCL2IL-6IL-23IL-27IL-1β
Genes (5): CXCL1, CXCL2, IL17A, IL27, IL6
